Paper: PMC12677505
Gene lists read by software from the paper's tables and supplementary files (Rummagene). Names were converted to human gene symbols, whatever the organism studied; row order is not kept.

Column: pone.0335605.s005.xlsx-net_ligand_receptor-ligand
Genes (57): C3 LGALS9 NAMPT GZMA IL15 PDGFC CXCL8 IGF1 OSM TNFSF13 GH1 VEGFB CCL2 INHBA TNFSF13B VEGFA CCL3L1 PDGFB LIF TGFB2 C5 FLT3LG TNFSF15 GAS6 MIF CSF1 GRN BTLA ANXA1 VEGFC PDGFA FASLG NRG1 CCL5 LTA IL7 IL1B TNFSF10 CCL4 PDGFD TNFSF14 IL16 HGF IL4 FGF9 IL10 CD40LG TNFSF12 FGF2 IL1A CCL3 FGF7 IL6 IFNG RETN BAG6 TGFB1

Column: pone.0335605.s005.xlsx-net_ligand_receptor-receptor
Genes (45): FLT3 FGFR2 TNFRSF17 F2R CCR3 TNFRSF13C PDGFRA FLT4 NCR3 CCR2 INSR TNFRSF1B FPR2 TNFRSF14 CR2 TLR4 CD44 CSF1R CAP1 SORT1 FPR1 PTPRC FLT1 TNFRSF25 TNFRSF1A TNFRSF12A MET CCR5 CCR1 FAS PDGFRB TNFRSF10A LTBR C5AR1 CXCR2 IL1R2 IGF1R PRLR TNFRSF13B IL4R CD4 AXL C3AR1 PARD3 FGFR1

Column: pone.0335605.s005.xlsx-net_ligand_receptor-pathway_name; pone.0335605.s005.xlsx-net_pathway-pathway_name
Genes (25): TNFSF13B NAMPT LIFR GRN CRYGC FASLG MIF LTA IL6 TNFSF12 OSM FLT3 TNFSF10 IL2 HGF IL16 IL1A IGF1 BTLA IL4 IL10 CD40 TNFSF14 TNFSF15 VEGFA
